Source: Rummagene, which extracts columns of genes from supplementary tables. Genes are given as human symbols even where the study used another organism, and not in the table's order.

Genes (9): HOXB13 EGR1 FOXO3 RUNX1 ETS1 MITF FOXA2 TF CREB1
Column: pnas.2520814122.sd01.xlsx-S1I-Dataset_S1I_global_and_local_RMSD_between_Alphafold3_models_and_PDB_structures

Paper: PMC12745676
